Paper: PMC13554120
Gene lists read by software from the paper's tables and supplementary files (Rummagene). Names were converted to human gene symbols, whatever the organism studied; row order is not kept.

Column: 41467_2026_76629_MOESM1_ESM.pdf-3-Unnamed_2; 41467_2026_76629_MOESM2_ESM.pdf-0-Unnamed_2
Genes (8): RPS25, RPS28, HTR1E, RPS27, RPS26, RPS29, RPS15, FAU
